Paper: PMC6817837
Gene lists read by software from the paper's tables and supplementary files (Rummagene). Names were converted to human gene symbols, whatever the organism studied; row order is not kept.

Column: cmar-11-9145.nxml--Gene_Symbol
Caption: the prognostic values of 7 ACC prognostic biomarkers were collected from PubMed (shown in **Table 2**)  Validation Of The 7 Previous Reported Prognostic Biomarkers In OSaccGLUT1PTTG1MCT2MCT1RARRES2IGFBP2Mki67
Genes (5): SLC16A7, PTTG1, SLC2A1, IGFBP2, RARRES2
